Gene lists read by software from the paper's tables and supplementary files (Rummagene). Names were converted to human gene symbols, whatever the organism studied; row order is not kept.

Genes (6): CCL2, CD14, HK2, HSPA1A, IL1B, IL33
Column: 12872_2024_Article_4274.nxml-Table_1-mRNA_Name

Paper: PMC11549811
